Paper: PMC11903366
Gene lists read by software from the paper's tables and supplementary files (Rummagene). Names were converted to human gene symbols, whatever the organism studied; row order is not kept.

Column: v1.xml-Table_1-Target_Gene
Genes (11): PCSK9, SMN1, TTR, F9, ALAS1, HAO1, SOD1, APOB, RPE65, F8, DMD
